Source: Rummagene, which extracts columns of genes from supplementary tables. Genes are given as human symbols even where the study used another organism, and not in the table's order.

Genes (175): DICER1, KRAS, PKHD1, FANCE, BAP1, PAK3, SRC, RELN, PDGFRA, LHCGR, FGF19, GRM3, EPHA5, BRAF, SMO, PRKCI, MCL1, KDR, TNFAIP3, MTOR, SMARCA4, STK11, FH, SETBP1, NPM1, CHD4, ALK, NSD1, KMT2B, RET, MDM2, GATA2, BRCA2, RICTOR, EXT1, RNF43, EMSY, CDKN2B, TET2, DDR2, HNF1A, ATM, PDCD1LG2, CDK12, POLD1, FANCD2, HRAS, FGFR3, INPP4B, POLE, SMAD2, PTK2, TERT, PIK3C3, AR, LRP1B, MUTYH, ARID2, STAT3, FLT3, CYLD, IGF2, NTRK1, IGF1R, JAK2, JUN, NOTCH2, STAG2, FBXW7, FGFR1, AKT1, PIK3R1, CD274, NTRK3, EP300, DNMT3A, DAXX, MED12, ARID1A, ABCB1, PIK3R2, LYN, ARID1B, AKT3, NQO1, CTLA4, PRF1, ZNF703, FANCA, BRIP1, TOP2A, PBRM1, ATRX, NF2, RAC1, VHL, SOX2, BUB1B, NOTCH1, PLK1, HGF, ZNF217, ERBB4, AKT2, SDHB, PTPRD, MECOM, TTF1, TOP1, ADGRB3, IDH1, ESR1, SMAD4, FANCC, TMPRSS2, MLH3, CCNE1, PDE11A, GATA3, PAX5, PKD1, TSC1, NF1, MYC, IL7R, AMER1, PMS2, FANCL, TEK, CREBBP, BARD1, SDHA, PTCH1, ROS1, FGFR2, MYD88, AXL, FANCM, KDM5A, GRM8, PRSS1, LZTR1, FAT1, PTEN, ERBB2, JAK1, MAP3K1, MAP2K1, YAP1, MRE11, PIK3CA, DENND1A, NRAS, TSC2, PHOX2B, MSH6, TP53, RECQL4, ATR, DPYD, BMPR1A, KEAP1, MYCN, RPTOR, SMARCB1, CCND1, CTCF, APC, MET, TGFBR2, FLT4, GNAS, RHOA, CDKN2A, TSHR
Column: DataSheet_2.docx-1-Gene
Caption: Click here for additional data file

Paper: PMC8991684
